Paper: PMC9646743
Source: Rummagene, which extracts columns of genes from supplementary tables. Genes are given as human symbols even where the study used another organism, and not in the table's order.

Column: Table_1.xlsx-S2-Table-S2_The_gene_sets_used_in_this_work_for_marking_each_TME_infiltration_cell_type
Caption: The detailed materials and methods can be found in the **supplementary files**  Click here for additional data file
Genes (653): ABAT ABCA1 ABCB1 ABCD1 ABTB1 ACADM ACP5 ACTG1 ACTR3 ADA2 ADAM28 ADAM8 ADAMTS12 ADAMTS3 ADGRE1 ADGRE3 ADRM1 AHCYL1 AHCYL2 AHSA1 AIF1 AIM2 AKNA AKR7A3 AKT3 ALCAM ALDH1A2 ALDH3A2 ALDH9A1 ALOX15 AMPD2 AMT ANK1 ANKRD22 ANXA5 APOBEC3A AQP9 ARHGAP15 ARHGAP25 ARL1 ASB2 ASGR1 ASGR2 ATIC ATP5F1A ATP5F1B ATP5MG ATP6V1A ATP6V1B2 AXL B3GALNT1 B3GALT2 B3GAT1 BACH2 BASP1 BBS12 BCL11B BCL2 BCL2L1 BCL6 BIRC3 BIRC5 BLK BRIP1 BST1 BST2 BTN2A2 BTN3A2 BTNL8 C1GALT1C1 C1QB C1QC C1orf162 C1orf54 C2CD4A C2CD4B C5AR2 C5orf15 CA2 CALD1 CAMTA1 CAPG CAPZA1 CARD8 CASP5 CBX6 CCDC88A CCL1 CCL13 CCL14 CCL18 CCL20 CCL21 CCL23 CCL26 CCL3L1 CCL3L3 CCL4 CCL5 CCNA1 CCNB1 CCR2 CCR7 CCR9 CCT6B CD101 CD109 CD14 CD151 CD180 CD19 CD1D CD2 CD200 CD207 CD209 CD22 CD27 CD300LB CD300LF CD302 CD33 CD36 CD37 CD38 CD3D CD3E CD3G CD4 CD40 CD47 CD48 CD52 CD53 CD59 CD6 CD68 CD69 CD7 CD70 CD72 CD79B CD83 CD84 CD86 CD8A CD96 CDA CDC25C CDC5L CDC7 CDH2 CDH3 CDHR1 CDK5 CDK5R1 CEACAM3 CEACAM8 CEBPA CENPF CETN3 CFHR3 CFL1 CFP CHRM3 CHST12 CHST15 CLEC10A CLEC17A CLEC1A CLEC4A CLEC4C CLEC5A CLEC7A CLEC9A CLIC2 CLIC3 CLTB CMA1 CNPY3 CNPY4 CNR1 CNR2 COL23A1 COL4A4 COL5A3 COX7A2L CPA3 CPM CR2 CREB1 CREB3L4 CREB5 CRTAM CRTC2 CRTC3 CRYBB1 CSE1L CSF1 CSF1R CSF2 CSF2RA CSF3R CSNK2A2 CSRP2 CSTA CSTB CTBS CTPS1 CTSD CTSG CTSS CTSZ CXCL1 CXCR1 CXCR2 CXCR4 CXCR6 CYBB CYP27A1 CYP27B1 CYRIA CYTH1 DAB1 DAB2 DACH1 DAPK1 DAPK2 DAXX DAZAP2 DBNL DCAF12 DDX17 DDX55 DEPDC5 DGKH DHFR DLC1 DLEU7 DLL4 DNAJC12 DOC2B DPP4 DPYD DRC2 DUSP14 DUSP2 DUSP6 DYNLL1 DYRK2 EGR3 EIF1 EIF3M EIF4A1 ELMOD3 EMP1 EMP3 ENC1 ENG ENTPD5 ERBB3 ESCO2 ETS1 EVI5 EXO1 EXOC6 F11R F12 FABP1 FABP5 FADD FASLG FBXO30 FCAR FCGR1A FCGR2A FCGR2B FCGR2C FCGR3A FCN1 FCRL1 FCRL2 FCRL3 FCRL5 FCRLA FERMT3 FES FFAR2 FGF18 FGF2 FN1 FOSB FOSL1 FOXP3 FPR1 FPR2 FRAT2 FRMD4A FST FSTL1 FTL FUCA1 FURIN FUT4 FUT5 FZD2 FZR1 GAB3 GABARAP GASK1B GATA2 GATA3 GATM GBP3 GEMIN6 GFPT2 GIPR GLS2 GMPR GNAI1 GNG7 GNLY GPR137B GPR18 GPR183 GPR25 GPR27 GPR65 GPRC5C GPSM3 GPT2 GPX1 GRB2 GREM2 GRIN1 GSTA4 GZMA GZMH GZMK HAL HAVCR1 HDAC9 HDC HDGFL2 HELLS HEY1 HIGD1A HIVEP2 HK3 HLA-DOB HLA-DQA1 HLA-DQA2 HLA-E HNMT HOXA1 HRH1 HS2ST1 HS3ST1 HSD11B1 HSPA4 HSPA6 HSPB6 HTR2B HUNK HVCN1 IARS1 ICAM2 ICAM3 IDH3A IFT80 IGF1 IGF2 IGFBP5 IGSF6 IKZF1 IL10RB IL12A IL17A IL17C IL17F IL17RA IL17RC IL17RE IL18BP IL21R IL23A IL26 IL2RB IL32 IL3RA IL4R IL5RA ILDR1 INKA2 INPP5F IRAG2 IRF1 ISM2 ITGA2B ITGA4 ITGA9 ITGAL ITGAM ITGB4 ITIH2 ITK IVNS1ABP KANK2 KDM4C KIF11 KIR2DL1 KIR2DL2 KIR2DL3 KIR2DS1 KIR2DS2 KIR2DS4 KIR2DS5 KIR3DL1 KIR3DL2 KIRREL3 KLHL21 KLHL7 KLRC1 KLRF1 KLRG1 KNTC1 KRT23 KRT80 KRT86 L1CAM LAIR2 LAMC1 LAMP2 LAMP3 LCK LCORL LDB3 LGALS1 LGMN LILRA5 LILRB5 LIPA LMNB1 LONRF3 LRP1 LRRC32 LRRC42 LST1 LTC4S MAGED1 MAK MAN1B1 MAPK7 MARCKSL1 MARCO MBP MC5R MDH1 METRNL METTL21A MFAP3L MGAM MICA MICAL3 MICB MINPP1 MLST8 MMD MMP12 MMP15 MMP25 MNDA MOCOS MPL MPZL1 MRC1 MS4A1 MS4A2 MS4A6A MSRB1 MYL6B NAA16 NCAM1 NCF1 NCR1 NCR2 NFATC2IP NIBAN3 NKG7 NME8 NOS2 NOTCH3 NPL NR4A3 NRP1 NRP2 NUCB2 NUF2 OFD1 OGT OSBPL1A P2RX5 P2RY10 P2RY14 PARVG PDCD1 PDCD1LG2 PDCD6 PDE4B PDE6C PDIA4 PDPN PELO PHLDA1 PHRF1 PIK3IP1 PILRA PKD2L2 PLA2G4A PLAU PLEK PNOC PNPLA6 PORCN PQBP1 PRC1 PRDX1 PROK2 PRSS23 PSAP PSAT1 PSMC4 PTGDR2 PTGER2 PTGES2 PTGIR PTGS2 PTRH2 RAB1A RAB27B RAB38 RAE1 RAET1E RALB RBMS3 RCSD1 RDX RETNLB RETREG1 RGS1 RGS16 RHOA RNASE2 RNASE3 RNF125 RNF141 RPL37A RPS24 RPS7 RPS9 RRAGD RRP12 RTKN2 RUBCN RYR1 S100A12 S100A4 S100A8 S100A9 SAMSN1 SAV1 SDCBP SEC14L1 SELE SELL SELP SERTAD2 SH2D6 SH3KBP1 SIGLEC10 SIGLEC5 SIGLEC7 SIGLEC8 SIGLEC9 SIRPA SIT1 SKAP1 SLA SLAMF9 SLC15A3 SLC18A2 SLC25A37 SLC35B3 SLC6A4 SLC7A7 SMCO4 SNURF SP100 SPCS3 SPIB SPP1 SRA1 ST3GAL6 ST8SIA4 STAB1 STAC STAP1 STEAP4 SYNM TACSTD2 TAGAP TBX21 TCL1A TEX264 THBD THUMPD2 TIGIT TIMM13 TLR8 TMBIM6 TMED2 TMPRSS3 TNFAIP2 TNFRSF10C TNFRSF17 TNFRSF1A TNFRSF6B TNFSF14 TNIP2 TOGARAM2 TRAF1 TRAF3IP2 TRAT1 TREM1 TREM2 TREML1 TREML4 TSLP TXNIP TYRO3 UBASH3A UBD UPK3A UPP1 VCAM1 VNN1 VNN2 WNT5B XPO6 YBX2 ZAP70 ZCCHC2 ZEB2

Column: Table_1.xlsx-S6-Table-S6_Prognostic_analysis_of_245_m6A_phenotype-related_genes_using_a_univariate_Cox_regression_model
Caption: The detailed materials and methods can be found in the **supplementary files**  Click here for additional data file
Genes (216): ACKR4 ACTR5 ADA2 ADAM28 ADGRL4 AGR3 AHCY AIM2 AKR7A3 ALYREF ANXA9 APLNR APOA1 ARHGEF6 ARL14 BANK1 BEX1 BEX2 BLM BLNK BNIP3 BST2 C12orf56 C5orf34 C8orf88 CA2 CAPN8 CAVIN3 CCNE1 CD52 CD59 CDH5 CDKN1C CELSR2 CENPK CFD CFH CKS1B CLEC2B CLIC2 CLIP4 CMSS1 CNTNAP2 COL15A1 CPNE1 CRISPLD1 CSE1L CTSE CTSO CTSV CXCL1 CXCL3 CXXC5 CYBRD1 CYP2C18 CYTIP DEPDC7 DHCR7 DMKN DPEP1 DZIP1 EFNA1 ENPP5 ERP27 ERVMER34-1 ESPL1 EVI2A EVI2B FBLN1 FCGR2B FGL2 FIRRM FREM2 FZD7 GABRP GAS2L3 GBP4 GGH GGTA1 GIMAP2 GIMAP4 GIMAP6 GIMAP7 GINS1 GLIPR2 GMFG GOLT1A GPNMB GPR158 GPR18 GPR34 GRB14 GRB7 GSDME H2BC9 HCLS1 HJURP HOXC6 HOXC9 HTR2B IFIT3 IGDCC4 IGF2BP3 IL10RA INHBB IRF1 ISX ITM2A JADE3 KAT2B KIF23 KIT KLF2 LRRK2 LY86 LY96 MAFB MAGEA1 MAGEA12 MAGEA4 MAGEA6 MAGEH1 MCTP1 MCUR1 MELTF MEST MFAP2 MICB MITF MLF1 MMP28 MOCS3 MPEG1 MRAP2 MRGBP MS4A6A MYBL2 MYH10 NAP1L2 NBEA NCKAP1L NELFCD NEMP1 NEURL3 NEXN NIBAN1 NINL NLRC3 NMB NME5 NOSTRIN NUF2 NUFIP1 ODC1 P2RY14 P3H4 PARP8 PDRG1 PEG3 PFN2 PIK3C2G PIMREG PLAC8 PLAGL2 PLEKHG4 PLXDC2 PPP1R14A PPP1R3C PRAME PRICKLE2 PSAT1 RAB27A RBPMS2 RCSD1 RGN RGS18 RNASE6 RPP40 SDR16C5 SERPING1 SGO2 SH3BGRL SINHCAF SLC5A6 SMAD9 SPAG5 SQLE ST6GALNAC1 STX19 SULT1C2 TCEAL2 TM6SF1 TMEM170B TMEM220 TNFRSF11A TOMM34 TOP2A TPD52L1 TPX2 TRAT1 TRIB3 TRIM22 TRIP13 TRMT6 TSPAN1 TTI1 TTK TTR TXNIP UBE2C VANGL2 VCAM1 VSIR VWA5A XPO5 YTHDF1
